Paper: PMC9063006
Source: Rummagene, which extracts columns of genes from supplementary tables. Genes are given as human symbols even where the study used another organism, and not in the table's order.

Column: DataSheet_1.xls-Supplementary_Data_1_1-Unnamed_2
Caption: Figure 1A , 231 were identified as differentially expressed among the four groups ( **Supplementary Data 1.1**)  Click here for additional data file
Genes (201): ANK1 C1R BIN2 CBLN4 SH3BGRL3 CDH5 DSG2 TPI1 HLA-A HEG1 ORM2 PI16 DSG1 CILP2 TPM3 FERMT3 CTSD CFHR4 LAMP2 KIT COL12A1 TAGLN2 FGB TKT FGFR1 CFH H4C1 SERPINA5 ROBO4 AOC3 PPIA BASP1 CALM3 AXL B2M SOD3 FLNA TF DCD PCSK9 ANGPTL3 BST1 CFHR5 C1QC APOC3 COL6A1 F9 LAMP1 RAB1A POSTN FCN3 ISLR CORO1C MDH1 CFHR1 CSPG4 CHL1 GP5 ACE ACAN HSP90B1 FCGR3A TNXB FABP5 PEBP1 PARVB FKBP1A APOB IGFBP6 CADM1 ADAMDEC1 C4B COLEC11 MEGF10 PRG4 GSTP1 CNN2 APEH CNTN1 ORM1 MASP2 SERPING1 H2BC18 ICOSLG PROCR TPM2 LTF NEO1 GRN ICAM2 COL1A1 ITIH4 APOF H6PD PARK7 HRG F5 SELP AZGP1 ALDOB CRTAC1 APOE PSAP OAF MRC2 LUM LASP1 ADAMTSL4 FAH CFL1 APOC1 TRPV6 UBC SERPINB1 ZNF511-PRAP1 FCN2 ISG15 PTPRS RNASE1 PZP DEFA3 PPIB PAPLN CDH13 TMSB4X PKM DPP4 VIM NPC2 SAA2 HYOU1 COLEC10 ACTN1 PFN1 HBG1 JCHAIN ADAMTSL2 NCAM2 FAM20C ITGB3 HLA-B HMGN2 EXTL2 PLA2G7 F13A1 PGK1 APOL1 CD109 F13B CD5L ENG YWHAE OLFM1 COMP CHAD CFHR3 VASP IGLL5 SNCA MMP2 SAA1 PDLIM1 CSRP1 FAP LCN2 LBP EGFR FBLN5 TLN1 MYH1 NOTCH3 HPR HP NOTCH2 A2M C4A TFPI OMD SOD1 PLEK CAP1 DBH TPM4 YWHAG FGA ITGA2B SH3BGRL CD93 SAA2-SAA4 CD14 HBD APOD PVR CES1 LILRA3 FN1 SERPINA3 ITGB1 ADA2 THBS4 TPM1

Column: DataSheet_2.xlsx-Supplementary_Data_2_1-Supplementary_Data_2_1_Clusters_of_Proteins
Caption: Click here for additional data file
Genes (26): HYOU1 ANK1 CFHR1 SAA2 CFHR3 YWHAE YWHAG CES1 ADAMDEC1 APEH UBC PARK7 APOC1 SAA1 RNASE1 LILRA3 GRN ACTN1 APOC3 HLA-B DBH APOE PEBP1 ISG15 MDH1 VIM

Column: DataSheet_2.xlsx-Supplementary_Data_2_1-Unnamed_2
Caption: Click here for additional data file
Genes (24): TFPI LBP DEFA3 SAA2-SAA4 APOL1 SERPINB1 FAH BASP1 ALDOB PLA2G7 CD5L PRG4 HP FCN2 HMGN2 PAPLN APOB ADAMTSL2 TKT APOD NOTCH3 ADA2 HSP90B1 NPC2

Column: DataSheet_2.xlsx-Supplementary_Data_2_1-Unnamed_3
Caption: Click here for additional data file
Genes (53): FAP TPM2 PKM DPP4 FLNA CAP1 TPM3 DSG1 CNTN1 TPM1 POSTN SOD3 ACE FAM20C AXL CD93 LUM CRTAC1 CBLN4 HRG COMP COL6A1 CD109 ROBO4 SELP BIN2 CHAD COL12A1 ACAN AOC3 PROCR CILP2 CORO1C CNN2 FGFR1 ITGB1 OLFM1 NCAM2 THBS4 PSAP COL1A1 SERPINA5 TLN1 LTF PI16 SOD1 LAMP2 EXTL2 ICOSLG PLEK BST1 PTPRS CADM1

Column: DataSheet_2.xlsx-Supplementary_Data_2_1-Unnamed_4
Caption: Click here for additional data file
Genes (47): APOF ICAM2 CHL1 CSPG4 PFN1 TPM4 DCD LAMP1 VASP CSRP1 CALM3 ITGB3 TPI1 SH3BGRL FKBP1A ANGPTL3 PPIA CFL1 PPIB KIT OMD ADAMTSL4 TNXB TAGLN2 RAB1A EGFR A2M SH3BGRL3 ENG MEGF10 PARVB NEO1 ITGA2B HBG1 PDLIM1 F9 ISLR FERMT3 HBD LCN2 LASP1 MMP2 FABP5 TPM3 PGK1 GSTP1 MRC2

Column: DataSheet_2.xlsx-Supplementary_Data_2_1-Unnamed_5
Caption: Click here for additional data file
Genes (21): C1QC DSG2 AZGP1 TRPV6 GP5 C4A H2BC18 H4C1 F13A1 CDH5 C1R C4B PZP COLEC10 COLEC11 ZNF511-PRAP1 CFHR5 CDH13 F13B CFHR4 FN1

Column: DataSheet_2.xlsx-Supplementary_Data_2_1-Unnamed_6
Caption: Click here for additional data file
Genes (19): JCHAIN SNCA SERPING1 HPR ORM1 IGFBP6 PCSK9 HLA-A ORM2 FCN3 CD14 F5 MASP2 SERPINA3 B2M CTSD FCGR3A TMSB4X HEG1

Column: DataSheet_4.xlsx-Supplementary_Data_4_1-Supplementary_Data_4_1_Spearman_correlation_of_complement-related_proteins_and_C3_or_C4; DataSheet_4.xlsx-Supplementary_Data_4_2-Supplementary_Data_4_2_Spearman_correlation_of_proteins_and_clinical_score
Caption: Click here for additional data file
Genes (10): CD93 C1R C1QC CFHR1 CFHR5 CFH CFHR3 CFHR4 C4A C4B

Column: DataSheet_4.xlsx-Supplementary_Data_4_2-Unnamed_8
Caption: Click here for additional data file
Genes (19): TF FGA SAA2-SAA4 ORM2 HP SAA2 SAA1 ORM1 TMSB4X HPR GRN YWHAE UBC FGB LBP FN1 IGFBP6 PARK7 NOTCH2

Column: DataSheet_4.xlsx-Supplementary_Data_4_4-Supplementary_Data_4_4_Spearman_correlation_of_inflammation-related_proteins_and_inflammtion_index
Caption: Click here for additional data file
Genes (32): POSTN CDH5 SAA2 PEBP1 UBC ORM1 GRN FGA FGB KIT PLA2G7 NOTCH2 PARK7 LCN2 HP LBP AXL FKBP1A SOD1 SAA2-SAA4 ORM2 HPR CSPG4 YWHAE COL1A1 PPIA FN1 TMSB4X EGFR IGFBP6 SAA1 TF
